Paper: PMC9505021
Source: Rummagene, which extracts columns of genes from supplementary tables. Genes are given as human symbols even where the study used another organism, and not in the table's order.

Column: DataSheet_1.xlsx-supplement_table_1-The_information_of_antibodies_used_in_this_study
Caption: genes were retrieved from the literature and divided into activated and inhibitor groups ( **Supplement Table 3**)  Click here for additional data file
Genes (5): ANXA10 CDCA8 CYP26B1 NEIL3 PON1

Column: DataSheet_1.xlsx-supplement_table2-Chromatin_regulators_related_differentially_expressed_genes_in_TCGA-HCC_cohort
Caption: genes were retrieved from the literature and divided into activated and inhibitor groups ( **Supplement Table 3**)  Click here for additional data file
Genes (549): A1CF ACTB ACTL6A ACTR2 ACTR3 ACTR5 ADNP AEBP2 AHCTF1 AKAP1 ALKBH1 ALKBH3 ANP32B APEX1 APOBEC2 APOBEC3A APOBEC3B APOBEC3C APOBEC3F APOBEC3G ARID1A ARID1B ARID3A ARID3C ARID4A ARID5A ARID5B ARRB1 ASCL1 ASCL2 ASF1B ASH1L ASH2L ASXL1 ASXL3 ATAD2 ATAD2B ATM ATN1 ATR ATRX ATXN7 ATXN7L3 AURKA AURKB AURKC BACC1 BAG6 BAHD1 BANF1 BANF2 BAP1 BARD1 BAZ1A BAZ2A BAZ2B BCL10 BCORL1 BMAL1 BOD1 BRCA1 BRCA2 BRD1 BRD4 BRD8 BRD9 BRMS1 BRMS1L BRPF1 BRWD1 BUB1 CBX1 CBX2 CBX3 CBX4 CBX5 CBX8 CDC6 CDK1 CDK17 CDK3 CDK5 CDK7 CDK9 CDYL CDYL2 CECR2 CENPC CHAF1A CHAF1B CHD1 CHD1L CHD2 CHD3 CHD6 CHD8 CHD9 CHEK1 CHMP1B CHTOP CHUK CIC CIT CLOCK CREBBP CSNK2A1 CTBP2 CTCF CTCFL CUL1 CUL3 CUL4A CUL4B CUL5 CXXC1 DAPK3 DAXX DBF4 DBF4B DDB2 DDX21 DNAJC1 DNAJC2 DNMT1 DNMT3A DNMT3B DNMT3L DOT1L DPF1 DPF2 DPF3 DTX3L DUSP1 DZIP3 EED EHMT1 EHMT2 EID1 EID2B ELP2 ELP3 ELP4 ELP5 EMSY EP300 EP400 EPC1 EPC2 ERCC6 ERCC6L ERCC6L2 EXOSC4 EXOSC5 EXOSC6 EXOSC9 EYA2 EZH1 EZH2 FBL FBRS FBRSL1 FBXL19 FOXA1 FOXO1 FOXP2 FOXP4 FTO FXR2 GADD45A GADD45B GADD45G GATAD1 GATAD2A GATAD2B GLYATL1 GLYR1 GSE1 GTF3C4 HBP1 HCFC1 HCFC2 HDAC10 HDAC11 HDAC4 HDAC5 HDAC6 HDAC7 HDAC9 HELLS HIF1AN HINFP HJURP HLCS HMG20A HMGA1 HMGA2 HMGB1 HMGB2 HMGN1 HMGN3 HMGN4 HMGN5 HNRNPA1 HP1BP3 HR HSPA1A IDH1 IDH2 IFIT3 IGFBP7 IKZF1 IKZF3 ING1 ING2 ING3 ING5 INO80 INO80B INO80D INO80E JADE1 JADE2 JAK2 JARID2 JDP2 JMJD1C JMJD4 JMJD6 JMJD8 KANSL1 KANSL3 KAT2A KAT2B KAT6A KAT6B KAT7 KAT8 KDM2B KDM3B KDM4B KDM5A KDM5B KDM6A KDM6B KDM7A KDM8 KMT2A KMT2B KMT2C KMT2D KMT5B KMT5C L3MBTL1 L3MBTL3 L3MBTL4 LAS1L LBR LMNA LMNB1 LMNB2 MASTL MAX MAZ MBD2 MBD4 MBIP MBTD1 MCRS1 MDC1 MDM2 MDM4 MEAF6 MECOM MEN1 MGA MGMT MIER1 MIER2 MIER3 MIS18BP1 MLLT6 MOCS1 MORF4L1 MPHOSPH8 MRGBP MSL1 MSL2 MST1 MTA3 NAP1L1 NAP1L2 NAP1L3 NAP1L5 NASP NAT10 NCOA1 NCOA4 NCOA5 NCOA6 NCOA7 NCOR1 NCOR2 NEK6 NFRKB NPAS2 NPM1 NSD1 NSL1 OGT ORC1 PADI4 PAF1 PAK2 PARP1 PARP2 PARP3 PAXIP1 PBK PBRM1 PCGF1 PCGF2 PCGF5 PCGF6 PCNA PDP1 PDS5A PDS5B PES1 PHC1 PHC2 PHC3 PHF1 PHF10 PHF12 PHF13 PHF14 PHF19 PHF2 PHF20L1 PHF21A PHF23 PHF3 PHF6 PHF8 PKM PKN1 POGZ PPARGC1A PPM1G PPP2CA PPP4R2 PPP4R3A PPP4R3B PRC1 PRDM1 PRDM12 PRDM15 PRDM2 PRDM5 PRDM7 PRDM8 PRKAA1 PRKAB2 PRKAG2 PRKCA PRKCB PRKCD PRKDC PRMT1 PRMT3 PRMT6 PRMT9 PRPF31 PRR12 PRR14 PWWP2B PYGO1 PYGO2 RAD51 RAD54B RAD54L RAD54L2 RAG1 RB1 RBBP7 RBP1 RCC1 RCOR1 RCOR2 RCOR3 REST REV1 RING1 RIT1 RLIM RMI1 RNF168 RNF20 RNF8 RPS6KA4 RPS6KA5 RRP8 RSF1 RTF1 RUVBL1 RUVBL2 RYBP SAP130 SAP18 SAP30L SATB1 SCMH1 SCML2 SCML4 SENP1 SETBP1 SETD2 SETD3 SETD4 SETD7 SETD9 SETDB1 SETDB2 SFMBT1 SHPRH SIN3A SIN3B SIRT1 SIRT2 SIRT3 SIRT5 SIRT6 SIRT7 SMARCA1 SMARCA2 SMARCA4 SMARCA5 SMARCAD1 SMARCAL1 SMARCB1 SMARCC1 SMARCD1 SMYD2 SMYD3 SMYD5 SP1 SP100 SP110 SPEN SRSF1 SRSF3 SS18L1 SSRP1 STK4 SUDS3 SUPT16H SUPT3H SUPT6H SUPT7L SUV39H1 SUV39H2 SYNCRIP TADA2B TAF10 TAF3 TAF4 TAF6 TAF8 TAF9 TDRD3 TDRD9 TDRKH TET1 TET2 TET3 TFDP1 TLE4 TONSL TOP2A TOP2B TOPBP1 TOX TP53 TRDMT1 TRIM16 TRIM24 TRIM27 TRIM28 TRIM33 TSPYL1 TSPYL4 TSPYL5 TSSK6 TTF2 TTK TXN2 TYW5 UBE2A UBE2B UBE2D3 UBE2H UBE2T UBN1 UBR2 UBR5 UHRF1 UIMC1 UNK USP12 USP15 USP16 USP21 USP22 USP36 USP44 USP46 USP49 USP7 VPS72 VRK1 WDR5 WDR82 WSB2 XRCC1 YAF2 YEATS2 YWHAE YWHAZ YY1 ZBTB16 ZBTB38 ZBTB4 ZBTB7C ZCWPW1 ZCWPW2 ZFAT ZGPAT ZHX3 ZMYM1 ZMYM2 ZMYM3 ZMYM4 ZMYM5 ZMYND11 ZNF532 ZNF541 ZNF687 ZNHIT1 ZZZ3

Column: DataSheet_1.xlsx-supplement_table_3-the_Chromatin_regulators_related_hub_genes
Caption: genes were retrieved from the literature and divided into activated and inhibitor groups ( **Supplement Table 3**)  Click here for additional data file
Genes (16): ARID1A BRD1 BUB1 CBX1 CHD8 EP300 EP400 EPC1 MBTD1 NCOA6 REV1 SETDB1 SP1 TOP2A TOP2B TTK

Column: DataSheet_1.xlsx-supplement_table_4-Unnamed_1
Caption: genes were retrieved from the literature and divided into activated and inhibitor groups ( **Supplement Table 3**)  Click here for additional data file
Genes (32): ABCB6 ABL1 ACADM ALKBH2 ARRDC1 ATM BLM CCND1 CCNH CDKN1A CHD8 CREBBP DEPDC5 DNA2 EIF4EBP1 EXO1 FDX1 G6PD GLS KEAP1 LEF1 MDM2 MGA MTF1 MYCL NF1 NFE2L2 PARP2 STK4 TGFBR1 TP53 YAP1

Column: DataSheet_1.xlsx-supplement_table_4-Unnamed_2
Caption: genes were retrieved from the literature and divided into activated and inhibitor groups ( **Supplement Table 3**)  Click here for additional data file
Genes (30): ACADVL ADORA2B AKT1 ALKBH3 ATM ATR BRCA2 CCND2 CDK7 CDKN1B CNTN6 CUL3 DEPTOR EGFR EP300 FEN1 GLS2 H6PD LGR4 LIAS LIG1 LRP5 MDM4 MNT MYCN PARP3 RASA1 STK3 TEAD1 TGFBR2

Column: DataSheet_1.xlsx-supplement_table_4-Unnamed_3
Caption: genes were retrieved from the literature and divided into activated and inhibitor groups ( **Supplement Table 3**)  Click here for additional data file
Genes (29): ACADS ACVR2A AGL AKT2 APEX1 ATRIP BLM CBL CCND3 CDKN2A CETN2 CHEK2 EME1 ERBB2 GLUD1 HES1 KDM5A LGR5 LIG1 LIPT1 LRP6 MLH1 MXD1 MYC NPRL2 PGD POLD3 SAV1 TEAD2

Column: DataSheet_1.xlsx-supplement_table_4-Unnamed_4
Caption: genes were retrieved from the literature and divided into activated and inhibitor groups ( **Supplement Table 3**)  Click here for additional data file
Genes (27): ACADL ACVR1B AGRN AKT3 APEX2 BLM BRCA1 CCNE1 CDKN2B CUL4A DLD ERBB3 ERRFI1 GLUD2 HES2 LATS1 LZTR1 MCM2 MLH3 MRE11 MXD3 NPRL3 PARP1 PGLS RPS6KA3 RSPO1 TEAD3

Column: DataSheet_1.xlsx-supplement_table_4-Unnamed_5
Caption: genes were retrieved from the literature and divided into activated and inhibitor groups ( **Supplement Table 3**)  Click here for additional data file
Genes (27): ACAD9 AK3 AKT1S1 APLF BRCA1 BRCA2 CBLB CDK2 CDKN2C CUL4B DLAT ERBB4 GPT HES3 LATS2 MCM3 MSH2 MUS81 MXD4 NDP NRARP PARP4 PIK3R1 RPE SMAD2 TEAD4 TLE1

Column: DataSheet_1.xlsx-supplement_table_4-Unnamed_6
Caption: genes were retrieved from the literature and divided into activated and inhibitor groups ( **Supplement Table 3**)  Click here for additional data file
Genes (27): ACADSB AK4 ATM BRCA2 BRIP1 CBLC CDK4 DDB1 FEN1 GOT1 HES4 INPP4B ITCH MCM4 MOB1A MSH3 MXI1 NBN PDGFRA PDHA1 PIK3R3 PORCN RB1 RPEL1 SMAD3 TLE2 WWTR1

Column: DataSheet_1.xlsx-supplement_table_4-Unnamed_7
Caption: genes were retrieved from the literature and divided into activated and inhibitor groups ( **Supplement Table 3**)  Click here for additional data file
Genes (23): ACAD8 AKR1A1 ATR BRIP1 CDK6 CHEK1 DDB2 GOT2 HES5 MAPKAP1 MCM5 MOB1B MSH6 PDGFRB POLD1 PPP2R1A RCE1 RPIA SFRP1 SMAD4 SMUG1 SPEN TLE3

Column: DataSheet_1.xlsx-supplement_table_4-Unnamed_8
Caption: genes were retrieved from the literature and divided into activated and inhibitor groups ( **Supplement Table 3**)  Click here for additional data file
Genes (21): ALDH7A1 ATRIP CHEK2 E2F1 ERCC1 FAAP100 FBXW7 HADHA HEY1 ICMT MCM6 MET MLST8 NEIL2 PCNA POLD2 PTEN PTPN14 SFRP2 TALDO1 TLE4

Column: DataSheet_1.xlsx-supplement_table_4-Unnamed_9
Caption: genes were retrieved from the literature and divided into activated and inhibitor groups ( **Supplement Table 3**)  Click here for additional data file
Genes (21): ALDH9A1 APEX2 BLM E2F3 ERCC2 ERCC4 FAAP24 FGFR1 FZD1 HADHB HDAC2 HEY2 MCM7 MRAS MTOR NF2 PMS2 POLD3 SFRP4 TKT TSC1

Column: DataSheet_1.xlsx-supplement_table_4-Unnamed_10
Caption: genes were retrieved from the literature and divided into activated and inhibitor groups ( **Supplement Table 3**)  Click here for additional data file
Genes (20): ALDOA BRCA1 CUL1 EME1 ERCC3 FANCA FGFR2 FZD10 HADH HEYL PCNA PDK1 PLXNB1 POLD1 POLD4 POLL SFRP5 TKTL1 TSC2 WWC1

Column: DataSheet_1.xlsx-supplement_table_4-Unnamed_11
Caption: genes were retrieved from the literature and divided into activated and inhibitor groups ( **Supplement Table 3**)  Click here for additional data file
Genes (19): ALDOB BRCA2 ECHS1 EME2 ERCC4 FANCC FGFR3 FZD2 HMGB1 KAT2B MAPK3 NCOR1 PIK3CA POLA1 POLD2 RAD50 SOST TAOK1 TKTL2

Column: DataSheet_1.xlsx-supplement_table_4-Unnamed_12
Caption: genes were retrieved from the literature and divided into activated and inhibitor groups ( **Supplement Table 3**)  Click here for additional data file
Genes (18): ALG1 APEX1 ARHGAP35 BRIP1 EHHADH ERCC1 ERCC5 FANCD2 FGFR4 FZD3 NCOR2 NOTCH1 PIK3CB POLA2 POLD3 RAD51 TAOK2 TCF7L1

Column: DataSheet_1.xlsx-supplement_table_4-Unnamed_13
Caption: genes were retrieved from the literature and divided into activated and inhibitor groups ( **Supplement Table 3**)  Click here for additional data file
Genes (18): ANG CCNH ECI1 ERCC4 ERCC6 FANCE FLT3 FZD4 HDAC1 LIG1 NOTCH2 PIK3R2 POLD1 POLD4 RAD51B RASA2 TAOK3 WIF1

Column: DataSheet_1.xlsx-supplement_table_4-Unnamed_14
Caption: genes were retrieved from the literature and divided into activated and inhibitor groups ( **Supplement Table 3**)  Click here for additional data file
Genes (18): ALK ANGPTL4 CDK7 CRB1 ECI2 ERCC8 FAN1 FANCF FZD5 LIG3 NOTCH3 NUMB POLD2 RAD51C RASA3 RFC1 RHEB ZNRF3

Column: DataSheet_1.xlsx-supplement_table_4-Unnamed_15
Caption: genes were retrieved from the literature and divided into activated and inhibitor groups ( **Supplement Table 3**)  Click here for additional data file
Genes (18): ANKZF1 CETN2 CIRSR CRB2 CTNNB1 FANCA FANCG FZD6 GTF2H1 HSD17B10 MPG NOTCH4 POLD3 RAD51D RASAL1 RET RFC2 RICTOR

Column: DataSheet_1.xlsx-supplement_table_4-Unnamed_16
Caption: genes were retrieved from the literature and divided into activated and inhibitor groups ( **Supplement Table 3**)  Click here for additional data file
Genes (18): ACAA1 ARPP19 CHAF1A CRB3 DVL1 FANCB FANCL FZD7 GTF2H2 MUTYH NUMBL POLD4 PSEN2 RAD52 RASAL2 RFC3 ROS1 RPTOR

Column: DataSheet_1.xlsx-supplement_table_4-Unnamed_17
Caption: genes were retrieved from the literature and divided into activated and inhibitor groups ( **Supplement Table 3**)  Click here for additional data file
Genes (18): ACAA2 ARTN CHEK1 DVL2 FANCC FANCM FZD8 GTF2H3 KIT LFNG LLGL1 NTHL1 POLE RAD54B RASAL3 RBX1 RFC4 RPS6

Column: DataSheet_1.xlsx-supplement_table_4-Unnamed_18
Caption: genes were retrieved from the literature and divided into activated and inhibitor groups ( **Supplement Table 3**)  Click here for additional data file
Genes (18): ACAT1 AURKA CHEK2 DAB2IP DVL3 FANCD2 FZD9 GTF2H4 IGF1R LLGL2 MLH1 NCSTN OGG1 POLE2 RAD54L RFC5 RPS6KB1 SAP30

Column: DataSheet_1.xlsx-supplement_table_4-Unnamed_19
Caption: genes were retrieved from the literature and divided into activated and inhibitor groups ( **Supplement Table 3**)  Click here for additional data file
Genes (17): B3GALT6 CLK2 CPT1B FANCE FRAT1 GTF2H5 HMCN1 JAG1 MSH2 NTRK1 PCNA POLE3 PPP1CA RPA1 SKP1 STK11 WNT1

Column: DataSheet_1.xlsx-supplement_table_4-Unnamed_20
Caption: genes were retrieved from the literature and divided into activated and inhibitor groups ( **Supplement Table 3**)  Click here for additional data file
Genes (15): APH1A B3GAT1 CPT1A CTBP1 DCLRE1C FANCF FRAT2 LIG1 MSH6 NTRK2 POLE3 POLE4 RPA2 SCRIB WNT10A

Column: DataSheet_1.xlsx-supplement_table_4-Unnamed_21
Caption: genes were retrieved from the literature and divided into activated and inhibitor groups ( **Supplement Table 3**)  Click here for additional data file
Genes (16): B3GAT3 CPT1C CTBP2 DDB1 DKK1 FANCG FHL1 HIPK2 MNAT1 MUTYH NTRK3 PIN1 POLB PRIM1 RPA3 WNT10B

Column: DataSheet_1.xlsx-supplement_table_4-Unnamed_22
Caption: genes were retrieved from the literature and divided into activated and inhibitor groups ( **Supplement Table 3**)  Click here for additional data file
Genes (15): B3GNT3 CPT2 DDB2 DKK2 FANCI FAT1 NUDT1 PCNA PEBP1 POLD1 PRIM2 RPA4 SOS1 THBS2 WNT11

Column: DataSheet_1.xlsx-supplement_table_4-Unnamed_23
Caption: genes were retrieved from the literature and divided into activated and inhibitor groups ( **Supplement Table 3**)  Click here for additional data file
Genes (14): B4GALT1 DKK3 DUT ERF FANCL FAT2 GRB2 MFAP2 PALB2 POLD1 POLD2 RFC1 SSBP1 WNT16

Column: DataSheet_1.xlsx-supplement_table_4-Unnamed_24
Caption: genes were retrieved from the literature and divided into activated and inhibitor groups ( **Supplement Table 3**)  Click here for additional data file
Genes (14): B4GALT2 DKK4 ENDOV FANCM FAT3 PARP1 PEA15 POLD2 POLE PTPN11 RFC2 RFNG SSBP1 WNT2

Column: DataSheet_1.xlsx-supplement_table_4-Unnamed_25
Caption: genes were retrieved from the literature and divided into activated and inhibitor groups ( **Supplement Table 3**)  Click here for additional data file
Genes (13): B4GALT4 ERCC1 FAT4 HES1 KRAS MFAP5 PARP2 POLD3 POLE2 RFC3 RNF43 TOP3A WNT3A

Column: DataSheet_1.xlsx-supplement_table_4-Unnamed_26
Caption: genes were retrieved from the literature and divided into activated and inhibitor groups ( **Supplement Table 3**)  Click here for additional data file
Genes (13): B4GALT7 DCHS1 ERCC2 HRAS JAG2 MLH1 NEIL3 PARP3 POLD4 RFC4 TCF7 TOP3B WNT4

Column: DataSheet_1.xlsx-supplement_table_4-Unnamed_27
Caption: genes were retrieved from the literature and divided into activated and inhibitor groups ( **Supplement Table 3**)  Click here for additional data file
Genes (13): BIK DCHS2 ERCC3 MAML3 MUS81 NRAS PMS2 POLE POLE4 RFC5 TCF7L2 WNT5A XRCC2

Column: DataSheet_1.xlsx-supplement_table_4-Unnamed_28
Caption: genes were retrieved from the literature and divided into activated and inhibitor groups ( **Supplement Table 3**)  Click here for additional data file
Genes (12): BPNT1 CSNK1E ERCC4 MFNG PALB2 POLD1 POLD4 POLE2 RIT1 RNASEH1 WNT5B XRCC3

Column: DataSheet_1.xlsx-supplement_table_4-Unnamed_29
Caption: genes were retrieved from the literature and divided into activated and inhibitor groups ( **Supplement Table 3**)  Click here for additional data file
Genes (11): ARAF CACNA1H CNTN1 CSNK1D ERCC5 PMS2 POLE POLE3 RNASEH2A UNG WNT6

Column: DataSheet_1.xlsx-supplement_table_4-Unnamed_30
Caption: genes were retrieved from the literature and divided into activated and inhibitor groups ( **Supplement Table 3**)  Click here for additional data file
Genes (11): AJUBA BRAF CAPN5 ERCC6 MAML1 POLE4 POLH PRKDC RNASEH2B WNT7A XRCC1

Column: DataSheet_1.xlsx-supplement_table_4-Unnamed_31
Caption: genes were retrieved from the literature and divided into activated and inhibitor groups ( **Supplement Table 3**)  Click here for additional data file
Genes (11): CASP6 ERCC8 LIMD1 MAML2 NEIL1 POLI RAD23A RAD51C RAF1 RNASEH2C WNT7B

Column: DataSheet_1.xlsx-supplement_table_4-Unnamed_32
Caption: genes were retrieved from the literature and divided into activated and inhibitor groups ( **Supplement Table 3**)  Click here for additional data file
Genes (10): CD44 FAN1 MBD4 POLK PSEN1 RAC1 RAD23B RPA1 WNT8A WTIP

Column: DataSheet_1.xlsx-supplement_table_4-Unnamed_33
Caption: genes were retrieved from the literature and divided into activated and inhibitor groups ( **Supplement Table 3**)  Click here for additional data file
Genes (9): CDK1 FANCA MAP2K1 POLN PSENEN RBX1 RPA2 TP53 WNT8B

Column: DataSheet_1.xlsx-supplement_table_4-Unnamed_34
Caption: genes were retrieved from the literature and divided into activated and inhibitor groups ( **Supplement Table 3**)  Click here for additional data file
Genes (8): CENPA FANCB MAP2K2 RAD51 RBPJ RFC1 RPA3 WNT9A

Column: DataSheet_1.xlsx-supplement_table_4-Unnamed_35
Caption: genes were retrieved from the literature and divided into activated and inhibitor groups ( **Supplement Table 3**)  Click here for additional data file
Genes (8): CHPF FANCC MAPK1 RAD51C RBPJL RFC2 RPA4 WNT9B

Column: DataSheet_1.xlsx-supplement_table_4-Unnamed_36
Caption: genes were retrieved from the literature and divided into activated and inhibitor groups ( **Supplement Table 3**)  Click here for additional data file
Genes (8): AMER1 CHPF2 FANCD2 INSR REV1 RFC3 SNW1 SSBP1

Column: DataSheet_1.xlsx-supplement_table_4-Unnamed_37
Caption: genes were retrieved from the literature and divided into activated and inhibitor groups ( **Supplement Table 3**)  Click here for additional data file
Genes (7): ADAM10 APC CHST1 FANCE INSRR REV3L RFC4

Column: DataSheet_1.xlsx-supplement_table_4-Unnamed_38
Caption: genes were retrieved from the literature and divided into activated and inhibitor groups ( **Supplement Table 3**)  Click here for additional data file
Genes (7): APH1B AXIN1 CHST12 FANCF IRS1 RFC5 RMI1

Column: DataSheet_1.xlsx-supplement_table_4-Unnamed_39
Caption: genes were retrieved from the literature and divided into activated and inhibitor groups ( **Supplement Table 3**)  Click here for additional data file
Genes (7): ADAM17 AXIN2 CHST2 FANCG RMI2 RPA1 SOS2

Column: DataSheet_1.xlsx-supplement_table_4-Unnamed_40
Caption: genes were retrieved from the literature and divided into activated and inhibitor groups ( **Supplement Table 3**)  Click here for additional data file
Genes (7): CHST4 DLK1 FANCL GSK3B RPA1 RPA2 SHC1

Column: DataSheet_1.xlsx-supplement_table_4-Unnamed_41
Caption: genes were retrieved from the literature and divided into activated and inhibitor groups ( **Supplement Table 3**)  Click here for additional data file
Genes (7): CHD4 CHST6 DLL1 FANCM RPA2 RPA3 SHC2

Column: DataSheet_1.xlsx-supplement_table_4-Unnamed_42
Caption: genes were retrieved from the literature and divided into activated and inhibitor groups ( **Supplement Table 3**)  Click here for additional data file
Genes (6): CITED2 DLL3 GTF2H1 RPA3 RPA4 SHC3

Column: DataSheet_1.xlsx-supplement_table_4-Unnamed_43
Caption: genes were retrieved from the literature and divided into activated and inhibitor groups ( **Supplement Table 3**)  Click here for additional data file
Genes (6): CLDN3 DLL4 GTF2H2 RPA4 SHC4 XPA

Column: DataSheet_1.xlsx-supplement_table_4-Unnamed_44
Caption: genes were retrieved from the literature and divided into activated and inhibitor groups ( **Supplement Table 3**)  Click here for additional data file
Genes (6): CLDN9 DNER GTF2H3 RASGRP1 SLX4 XPC

Column: DataSheet_1.xlsx-supplement_table_4-Unnamed_46
Caption: genes were retrieved from the literature and divided into activated and inhibitor groups ( **Supplement Table 3**)  Click here for additional data file
Genes (5): COG2 DTX2 GTF2H5 RASGRP3 TELO2

Column: DataSheet_1.xlsx-supplement_table_4-Unnamed_47
Caption: genes were retrieved from the literature and divided into activated and inhibitor groups ( **Supplement Table 3**)  Click here for additional data file
Genes (5): COL5A1 DTX3 H2AX RASGRP4 TOP3A

Column: DataSheet_1.xlsx-supplement_table_4-Unnamed_48
Caption: genes were retrieved from the literature and divided into activated and inhibitor groups ( **Supplement Table 3**)  Click here for additional data file
Genes (5): COPB2 DTX3L HLTF RAPGEF1 TOP3B

Column: DataSheet_1.xlsx-supplement_table_4-Unnamed_49
Caption: genes were retrieved from the literature and divided into activated and inhibitor groups ( **Supplement Table 3**)  Click here for additional data file
Genes (5): CTH DTX4 HUS1 RAPGEF2 UBE2T

Column: DataSheet_1.xlsx-supplement_table_4-Unnamed_50
Caption: genes were retrieved from the literature and divided into activated and inhibitor groups ( **Supplement Table 3**)  Click here for additional data file
Genes (5): CXCR4 EGFL7 LIG1 RASGRF1 USP1

Column: DataSheet_1.xlsx-supplement_table_5-differentially_expressed_genes_between_diverse_CRs_phenotype-related_patterns
Caption: genes were retrieved from the literature and divided into activated and inhibitor groups ( **Supplement Table 3**)  Click here for additional data file
Genes (38): AKR7A3 CA9 CD300LG CFHR4 CHRNA4 CTNND2 CYP11A1 CYP2A6 CYP2A7 CYP3A4 CYP8B1 DEPDC1B DQX1 ETNPPL F9 FOXJ1 GLYAT GREM2 HPD HPR IGF2BP3 ILDR1 INAVA LRCOL1 MFSD2A MOGAT2 NAT2 PEG10 PRAME SAA1 SAA2 SLC10A1 SLC22A1 SLCO4C1 TAT TRIM71 TTC36 USH1C

Column: DataSheet_1.xlsx-supplement_table_5-Unnamed_8
Caption: genes were retrieved from the literature and divided into activated and inhibitor groups ( **Supplement Table 3**)  Click here for additional data file
Genes (27): ABCB11 ADH4 ALDH1L1 APOF ASPDH CA5A CCL16 CPS1 CTNND2 CYP4A22 CYP4F2 FHOD3 FST FUT6 HPD LRCOL1 LYPD6 MASP2 MCOLN3 MGAM2 MPPED1 NECAB2 PCK1 SLC13A5 TAT TRIM55 UGT2B10

Column: DataSheet_1.xlsx-supplement_table_5-Unnamed_16
Caption: genes were retrieved from the literature and divided into activated and inhibitor groups ( **Supplement Table 3**)  Click here for additional data file
Genes (606): A4GNT AADAC ABCA8 ABCA9 ABCB11 ABCB4 ACADL ACKR1 ACKR2 ACKR5 ACMSD ACOT12 ACSM2A ACSM2B ACSM5 ADH1A ADH1B ADH1C ADH4 ADHFE1 ADRB2 AFM AFP AGXT AGXT2 AKR1C4 AKR1D1 AKR7A3 AKR7L ALDH1L1 ALDOB ALPL AMDHD1 ANG ANGPTL3 ANKRD18B ANLN ANXA10 APCS APOA1 APOA5 APOC3 APOF AQP8 AQP9 AR ARFGEF3 ARG1 ARHGAP11A ARNT2 ASF1B ASPDH ASPG ASPM ATOH8 ATP1A1 AURKB AZGP1 B3GALT5 B4GALNT2 BDH1 BEX2 BIRC5 BLM BTNL9 BUB1 BUB1B C12orf56 C12orf75 C3orf52 C3orf85 C4BPA C6 C6orf132 C7 C8A C8B C8G C9 CA4 CA5A CA9 CACNG4 CAPN6 CBLN1 CCDC177 CCDC185 CCDC196 CCL16 CCNA2 CCNB1 CCNB2 CD14 CD24 CD300LG CD5L CDC20 CDC25A CDC6 CDCA2 CDCA5 CDCA7 CDCA7L CDCA8 CDH23 CDK1 CDO1 CENPA CENPE CENPF CENPI CENPK CEP55 CES5A CFHR1 CFHR2 CFHR3 CFHR4 CFHR5 CHAF1B CHEK1 CHI3L1 CHRNA4 CIMAP3 CIP2A CKAP2L CLDN18 CLDN2 CLEC2L CLEC3B CLGN CLSPN CNDP1 CNKSR1 COL11A1 COL24A1 COL28A1 COL9A2 CPN2 CPS1 CRHBP CRYM CTAG2 CTH CTNND2 CTSE CTSV CXCL5 CYP11A1 CYP17A1 CYP19A1 CYP1A1 CYP1A2 CYP26A1 CYP26B1 CYP2A13 CYP2A6 CYP2A7 CYP2B6 CYP2C18 CYP2C8 CYP2C9 CYP2D6 CYP2E1 CYP2J2 CYP39A1 CYP3A4 CYP3A43 CYP4A11 CYP4A22 CYP4F11 CYP4F2 CYP4F3 CYP8B1 DAO DCXR DEFB132 DEPDC1 DEPDC1B DEPDC7 DHODH DHRS2 DIAPH3 DKK1 DLGAP5 DLX6 DMBT1 DMBX1 DMGDH DNASE1L3 DPYS DQX1 DRD1 DRP2 DSG1 DSG2 DTL DZIP1L E2F2 E2F7 E2F8 ECT2 ELFN1 ELOVL7 EME1 ENPP7 EPCAM ERCC6L ERVMER34-1 ESCO2 ESPL1 ESR1 ETNPPL EVA1A EXO1 F12 F13B F9 FABP1 FABP4 FAM178B FANCB FANCD2 FANCI FBP1 FBXW10 FCN2 FCN3 FER1L6 FETUB FHOD3 FITM1 FMO1 FNDC5 FOXJ1 FOXM1 FOXO6 FRAS1 FREM1 FREM2 FST FTCD FUT6 G6PC1 GABRA3 GADD45G GAL3ST1 GALNT15 GBA3 GBP7 GCGR GDA GFRA1 GINS1 GINS4 GLOD5 GLP1R GLRB GLTPD2 GLYAT GLYATL1 GMNC GNMT GPD1 GPLD1 GPRIN2 GPSM2 GPT GPT2 GREM2 GSTA1 GSTA2 GTSE1 GYS2 HAMP HAO1 HAO2 HASPIN HELLS HEPACAM HGD HGFAC HJURP HJV HMGA2 HORMAD2 HOXB13 HP HPD HPR HPX HRG HS6ST2 HSD11B1 HSD17B13 HSD17B6 HUNK IBSP IGF2BP1 IGF2BP2 IGF2BP3 IGFBP1 IGFBP2 IGFBPL1 IGSF23 IL20RA IL27 ILDR1 INAVA ITIH4 ITLN2 ITPR3 IYD KCNB1 KCND3 KCNJ4 KCNK2 KCNK9 KIF11 KIF14 KIF15 KIF18A KIF18B KIF20A KIF23 KIF2C KIF4A KIFC1 KLC3 KLKB1 KMO KNTC1 KRT80 LCAT LCN2 LDHD LEAP2 LECT2 LEPR LHFPL3 LHX3 LIN28B LMNB1 LPA LRCOL1 LRG1 LRRC3 LRRIQ1 LRRN1 LYPD6 LYPD6B MASP2 MAT1A MBL2 MCM10 MCM2 MCOLN3 MELK MEP1A MFSD2A MGAM2 MISP MKI67 MMP10 MOGAT2 MPP2 MPPED1 MROH2A MT1A MT1X MYB MYBL2 MYEF2 MYRIP NAA11 NAT2 NCAPG NCAPH NDC80 NEB NECAB2 NEIL3 NEK2 NEURL3 NKX3-2 NNMT NPFFR2 NR1I2 NR1I3 NSUN7 NUF2 OGDHL ORC1 ORC6 OSGIN1 OTC PACSIN1 PAGE1 PAK6 PANX2 PAPPA2 PAQR5 PARPBP PBK PCK1 PCLO PCSK1N PEBP4 PEG10 PEX11G PFKFB1 PGLYRP2 PIF1 PIMREG PITX1 PKIA PKM PLCH2 PLEKHB1 PLEKHH2 PLEKHS1 PLG PLGLB2 PLK1 PLK4 PNCK POF1B POLQ PON1 POU2AF2 PPFIA4 PRAME PRAMEF10 PRAMEF33 PRAP1 PROM1 PROZ PRR11 PTCHD4 PTPN20 PWWP3B RACGAP1 RAD51AP1 RAD54L RAMP1 RAMP3 RBP5 RBP7 RDH16 RDH5 REN RGN RGSL1 RIBC2 RIDA RIPPLY1 RIPPLY3 RNASE4 RNF17 RRM2 RTKN2 RTL4 RTP3 RUMY1 RUMY2 RUMY4 SAA1 SAA2 SAA4 SALL2 SALL4 SAPCD2 SCUBE1 SDS SEC14L2 SEC14L3 SEMA3E SERPINA11 SERPINC1 SFRP5 SGO1 SGO2 SHBG SHCBP1 SIX2 SKA1 SKA3 SLC10A1 SLC12A1 SLC13A3 SLC13A5 SLC17A2 SLC1A2 SLC22A1 SLC22A10 SLC22A12 SLC22A25 SLC22A7 SLC25A18 SLC25A47 SLC27A2 SLC27A5 SLC28A1 SLC51A SLC6A12 SLC6A13 SLC6A14 SLC6A19 SLC7A10 SLCO1B1 SLCO2A1 SLCO4C1 SLFN13 SMC1B SMC4 SMPDL3B SNAP25 SORCS1 SP8 SPDYC SPIB SPP2 SRD5A2 ST6GALNAC5 STEAP4 STIL STOX1 SULT1B1 SULT2A1 SUSD4 SYBU SYT1 TAT TCF19 TDRD5 TERB2 TET1 TEX15 TFF2 TGFBR3L TGM3 THRSP TICRR TM4SF5 TM6SF2 TMEM100 TMEM252 TMEM72 TMEM82 TMPRSS3 TMPRSS6 TOP2A TPPP2 TPX2 TRAM1L1 TRIM17 TRIM55 TRIP13 TROAP TTC36 TTK TTR TUBA3C TYMS UBE2C UBE2QL1 UBXN10 UGT1A10 UGT1A3 UGT1A4 UGT2B10 UGT2B15 UGT2B7 UGT8 UHRF1 UPB1 UPK3A UPP2 UROC1 USH1C VIL1 VIPR1 WDHD1 WDR62 WNK2 XRCC2 ZBTB16 ZG16 ZIC2 ZIC5 ZNF239 ZNF391 ZNF648 ZNF66 ZNF681 ZNF695 ZNF711 ZNF714 ZNF724 ZNF730 ZNF738 ZNF883 ZNF90 ZNF93 ZPLD1 ZWINT

Column: DataSheet_1.xlsx-supplement_table_6-The_univariate_Cox_analysis_selected_152_CRs_phenotype-related_genes
Caption: genes were retrieved from the literature and divided into activated and inhibitor groups ( **Supplement Table 3**)  Click here for additional data file
Genes (149): ACADL ADH1C ADH4 AFM ANLN ANXA10 AR ARHGAP11A ASF1B ASPM AURKB BDH1 BIRC5 BLM BUB1 BUB1B C12orf56 C3orf52 C4BPA C6 C8A C8B CCNB1 CCNB2 CD24 CDC20 CDC25A CDC6 CDCA2 CDCA5 CDCA7 CDCA7L CDCA8 CDK1 CDO1 CENPA CENPE CENPF CENPI CENPK CEP55 CFHR1 CFHR2 CFHR3 CFHR4 CHAF1B CHEK1 CKAP2L CLEC2L CLSPN CPN2 CTAG2 CYP26B1 CYP2C9 DEPDC1 DEPDC1B DEPDC7 DLGAP5 DMGDH DNASE1L3 DPYS DTL DZIP1L E2F2 E2F7 E2F8 ECT2 ELFN1 EME1 ERCC6L ESCO2 ESPL1 EXO1 F13B FANCB FANCD2 FANCI FBXW10 FHOD3 FOXM1 G6PC1 GABRA3 GINS1 GLP1R GLYATL1 GPSM2 GTSE1 HAO1 HELLS HJURP HMGA2 HPX HRG HSD17B6 IGF2BP3 IL27 ITPR3 IYD KIF11 KIF14 KIF15 KIF18A KIF18B KIF20A KIF23 KIF2C KIF4A KIFC1 KNTC1 LCAT LDHD LMNB1 LYPD6 MAT1A MCM10 MCM2 MELK MEP1A MKI67 MPP2 MYB MYBL2 NCAPG NCAPH NDC80 NEIL3 NEK2 NKX3-2 NUF2 ORC1 ORC6 OTC PACSIN1 PBK PIF1 PITX1 PKIA PLK1 PLK4 POF1B POLQ PON1 POU2AF2 PPFIA4 PRAME PRR11 RUMY1 RUMY2 RUMY4
